Gene lists read by software from the paper's tables and supplementary files (Rummagene). Names were converted to human gene symbols, whatever the organism studied; row order is not kept.

Genes (10): C6, C12orf57, C2, SUPT20H, C5, C7, PLAC8, C4A, C9, C3
Column: ijms-18-00726.nxml--Pat_No
Caption: (1 out of 12 patients tested, 0 out of 3 low-grade gliomas tested; see **Table 4**)  Characteristics of the patients of the control group with a non-diffuse growth patternC1C2C3C4C5C6C7C8C9C10C11C12C13C14C15C16C17

Paper: PMC5412312
